Paper: PMC6149834
Gene lists read by software from the paper's tables and supplementary files (Rummagene). Names were converted to human gene symbols, whatever the organism studied; row order is not kept.

Column: ott-11-5943.nxml--Name
Caption: listed the highly expressed genes in FOLFOX responders whose fold change was greater than 1.**5**  The lowly expressed genes in FOLFOX respondersSLC26A9ADAMTSL2IGKCTMPRSS3CXorf57OR10H2HS3ST5
Genes (8): CC2D1A, EML6, KIF3B, MBTD1, MLKL, SYTL1, VCF1, ZNF461

Column: ott-11-5943.nxml--Gene_name
Caption: listed the highly expressed genes in FOLFOX responders whose fold change was greater than 1.**5**  The lowly expressed genes in FOLFOX respondersSLC26A9ADAMTSL2IGKCTMPRSS3CXorf57OR10H2HS3ST5
Genes (6): ADAMTSL2, HS3ST5, OR10H2, RADX, SLC26A9, TMPRSS3
